Source: Rummagene, which extracts columns of genes from supplementary tables. Genes are given as human symbols even where the study used another organism, and not in the table's order.

Genes (6): ALCAM, BBX, CBLB, CD47, IFT57, MYH15
Column: 13195_2021_Article_866.nxml--Gene
Caption: Within the 3q13.11 locus (chr3:103,7**4**)  Significant cis expression quantitative loci (eQTLs) for candidate genes within 3q13.11 region of interestALCAMBBXCBLBCD47IFT57MYH15

Genes (7): ALCAM, BBX, CBLB, CD47, CIP2A, IFT57, MYH15
Column: 13195_2021_866_MOESM9_ESM.docx-0-Gene; 13195_2021_866_MOESM9_ESM.docx-0-ensembl_gene_id
Caption: IFT57, HHLA2, MYH15, and KIAA1524 (Additional file 7). A recent transcriptomic study [45] of 16**9**  Additional file 9: File format: Microsoft Word .docx file. Title: Evidence of differential gene expression between those with and without Alzheimer's disease for 3q13.11 candidate genes. Description: Data are stored in the Synapse repository, Synapse ID: syn11914606, https://www.synapse.org/#!Synapse:syn11914606, file meta.anlz.ad_cntrl.tsv, which included no values for CCDC54 or HHLA2. Legend: z.fixed = Z statistic for the fixed effects model, p.fixed = p-value for fixed effect model, z.random = Z statistic for the random effects model, p.random = p-value for the random effects model, fdr.fixed = false discovery rate from the fixed effects model, fdr.random = false discovery rate from random effects model. Results reaching the significance level of fdr.random < 0.05 are highlighted in bold

Paper: PMC8254995
